Paper: PMC10226260
Source: Rummagene, which extracts columns of genes from supplementary tables. Genes are given as human symbols even where the study used another organism, and not in the table's order.

Column: 12943_2023_Article_1792.nxml--gene
Caption: This was less pronounced for other transcriptional regulators like the neuroblastoma core regulatory circuit [**5**]  Correlation of IGF2BP1- and MYCN-associated gene expressionR SpearmanMYCNPHOX2BGATA3HAND2SOX4NFκBPRRX1
Genes (6): PHOX2B, SOX4, HAND2, PRRX1, MYCN, GATA3

Column: 12943_2023_1792_MOESM15_ESM.xlsx-human_ADRN_MES_signature-MES_genes
Caption: The processed sequencing reads were aligned by HiSat2 (version 2.**1**)  Additional file 15: Supplementary Table 1. ADRN/MES neuroblastoma signature
Genes (482): NPTN, SSBP4, CFH, DSE, FGFR1, SPRY4, NQO1, CPED1, PHTF2, UGDH, COL1A1, COL6A3, SPRY1, HYOU1, RAP1A, SEPTIN10, SIX4, EXT1, LITAF, NPC2, WNT5A, MBD2, GNS, MAGT1, RECK, IL13RA1, ARL1, PLPP1, COPA, OLFML2A, SPATA20, MEOX1, UAP1, CD59, DESI2, ANXA5, SGK1, CNN3, BAG3, HLX, AEBP1, MGST1, ARHGEF40, SLC38A2, COL5A2, MAML2, YAP1, OLFML2B, CETN2, SYPL1, A2M, MYL12B, PDIA3, PCDH18, IFITM2, GDF15, ERLIN1, TMEFF2, ADAM9, MYADM, APOE, LUZP1, TPM2, COL6A2, LAPTM4A, STEAP1, TXNDC12, JCAD, KANK2, SPARCL1, MBNL1, CXCL12, MEST, CYBRD1, QKI, ALDH1A3, CTSC, QSOX1, LOXL2, ZNF217, GJA1, PLSCR1, FAM43A, CBFB, MYL12A, NFIC, SOSTDC1, HIPK3, PDGFC, EHD2, KDELR3, H2BC12, COL3A1, TRIL, F2R, OLFML3, MXRA5, SVIL, PHLDA3, DNAJC1, GSN, ETS1, NR3C1, PON2, SPCS3, ANXA2, SCPEP1, FIBIN, PTBP1, ATP2B1, NRP1, PCOLCE2, LHFPL6, EEIG2, COL12A1, H2AC6, SERPINH1, SDC4, TFE3, ENAH, TRAM2, SLC35F5, FBN2, CDH11, AJUBA, LRP10, PRDX6, LTBP1, FKBP14, KCTD12, PYGL, WWTR1, IL6ST, PPIC, SNAI2, KLF6, CTSB, VIM, CMTM6, LAMP1, TFPI, HOMER1, LAMB1, CRELD2, FLRT2, NOTCH2, ARMCX2, EXTL2, ATP1B1, PLEKHA2, SEMA3C, MOB1A, SKIL, EPHA3, C1orf54, B2M, CPS1, SQSTM1, GPC6, PDLIM1, FZD2, JAM3, APP, ACTN1, PRRX1, VCL, SFT2D1, EMILIN1, ELF1, GORAB, BOC, CILP, PDE7B, EGFR, EVA1A, CTSO, ERBIN, ADGRE5, POGLUT3, FSTL1, SSR1, SH3BGRL, NBR1, SLC30A7, CMTM3, TSC22D3, EPS8, TOR1AIP1, SLC30A1, ROR1, PRDM6, ANXA1, GRN, ITGA10, RAB29, TPBG, COL5A1, SIX1, ANXA6, HES1, HEXB, ATP8B2, JAK1, SCRG1, GPR137B, SLC38A6, CAPN2, FILIP1L, SEMA3F, TJP1, SMAD3, PROM1, TCF7L2, RIT1, LEPROT, MYLIP, CD164, ATXN1, NANS, TSPAN4, LATS2, KLF10, CD44, LIX1L, CYP26A1, MBTPS1, DPY19L1, HSP90B1, LRRC17, ITGA4, DDOST, ATP6V0E1, ITPR1, NES, CD63, RCN1, LAMC1, CLIC4, SFT2D2, IFITM3, CFI, SPRED1, PDE3A, GNAI1, PLEKHH2, STAT1, ZCCHC24, LASP1, DLX2, TIMP1, CCN1, ERRFI1, P4HA1, LGALS1, PTPRG, PXDC1, KDELR2, GNG12, RRBP1, PPIB, OSTC, ELK4, C6orf120, TMEM50A, ADGRG6, DUSP6, SSR3, CKAP4, BNC2, PTGER4, ITM2C, PRCP, ZFP36L1, PLS3, CRABP2, ADAMTS5, RNFT1, PTGFRN, CREB3L2, INSIG1, CALD1, DUSP5, STK38L, ARPC1B, HLA-F, MGAT2, ACADVL, HIBADH, WLS, PIAS3, FN1, ROBO1, SDC2, ANTXR1, SNAP23, TMED9, PTPRK, DUSP14, ITPRIPL2, PDIA6, LMAN1, TRAM1, HNMT, ID1, GAS2, DNAJC10, EDEM1, CCDC80, FAM241A, SUCLG2, SOX9, HSPB1, TGFB1I1, SHROOM3, BTN3A2, GABRR1, DMD, PTPN14, IGF2R, NIBAN1, DCAF6, COL4A2, ARL4A, GALNT10, SYDE1, ITM2B, SERPINE2, FBN1, HLA-A, KDM5B, RAB31, EGR1, COL4A1, PLXDC2, IGFBP5, RBMS1, PDIA4, F2RL2, KIRREL1, CAPN6, HS3ST3A1, TNFRSF12A, CALU, RAP1B, AMMECR1, OGFRL1, NID2, TM4SF1, PPT1, STAT3, ADAM19, SHC1, SURF4, TMEM263, KIF13A, ATP10D, CYFIP1, DKK3, TNC, FMOD, SEC14L1, POLR2L, REST, CBLB, COL11A1, CTDSP2, LRRC8C, MICAL2, C1orf198, ID3, LIFR, IQGAP2, TNMD, SDCBP, RIN2, ITGAV, TNFRSF1A, ITGB1, RGS10, SLC16A4, FUCA2, SEL1L3, PLSCR4, ASPH, THBS1, CREG1, TGFBR2, ELAVL1, MYDGF, TENT5A, PLOD2, MMP2, EDNRA, SLC39A14, KCNK2, FZD1, FAT1, FAM120A, RHOJ, PRDX4, ACAP2, TMBIM4, HSPA5, SASH1, IGFBP6, TMEM87B, NID1, HTRA1, HLA-C, ELK3, PLAGL1, TUBB6, L3HYPDH, PLK2, EGR3, BGN, PLOD3, MRC2, WIPI1, PTN, MANF, LHX8, PXDN, CTNNA1, MEOX2, MAN2A1, PEAK1, NEK7, RAB13, DLX1, NFIA, S1PR3, SPARC, PEA15, CAVIN1, TSC22D2, COL6A1, CRISPLD1, FLNA, TM9SF2, PCSK5, EMP1, TRIM5, LMNA, EFEMP2, PALLD, RGL1, LIPA, ABRACL, DNAJC3, SRPX, PAPSS2, RGS3, LPP, ACTA2, HLA-B, KLF4, TWSG1, BMP5, SDF4, POSTN, RNH1, TNS1, FNDC3B, GPX8, PHLDB2, DDR2, TPM1, FZD7, SYNJ2, FAM3C, IFI16, CSRP1, COL27A1, GAS1, FAM114A1, MGP, ATP2B4, ARHGAP1, RHOC, CRTAP, DLC1

Column: 12943_2023_1792_MOESM15_ESM.xlsx-human_ADRN_MES_signature-ADRN_genes
Caption: The processed sequencing reads were aligned by HiSat2 (version 2.**1**)  Additional file 15: Supplementary Table 1. ADRN/MES neuroblastoma signature
Genes (362): REC8, HNRNPA0, LYN, GRK3, ABCA3, GATA3, CEP44, NUF2, L1CAM, PHPT1, FBLL1, NPTX2, MAP6, SINHCAF, GNB1, TMEM108, GAP43, ESRRG, INO80C, SNAP25, CXADR, DCX, HAND1, RBBP8, NET1, FSD1, TACC2, CSE1L, MAP2, CCDC167, DPYSL2, NEFL, LSM4, GDAP1L1, ZFTA, H1-10, LIN28B, NGRN, STMN4, KLHL13, RTN2, DTD1, RANBP1, TRAP1, CACNA1B, GDI1, RALGDS, NFIL3, ENO2, VRK1, BEX1, BMPR1B, SATB1, PDK1, KDM1A, FKBP1B, FAM169A, RUNDC3A, ADGRB3, CENPU, SNAP91, FBXO8, EVL, ZNF91, ZWILCH, MSI2, CACNA2D2, RIMS3, SEC11C, PHF21B, PHOX2B, CHGA, GLCCI1, KIF21A, CKB, CLGN, NMNAT2, NSG2, NCOA7, EML4, TMOD1, MAPT, BEX2, DNER, IRS2, PIK3R1, CELF2, NBEA, LRRTM2, CDKN3, NNAT, GLRX, ENDOG, NEFM, MYO5A, SLC10A4, ANKRD46, PRC1, UCP2, INSM2, UBE2C, TFAP2B, CLASP2, MTCL1, PRCD, KIF5C, NANOS1, NCAM1, SCAMP5, ADCYAP1R1, UNC79, ANP32A, OLA1, CCSAP, HMGA1, ZNF704, DAPK1, SEPTIN6, KLF7, PRSS3, EYA1, THSD7A, ATP6V0E2, ZNF738, KIDINS220, TMOD2, AP1S2, IGSF3, GPR22, LMO3, C14orf132, AHSA1, KLF13, RGS5, QDPR, SHD, KIF15, KIF1A, PRPH, AKAP1, GNG4, ARHGEF7, POPDC3, RNF144A, UBE2T, FAM163A, DPYSL3, SLIT1, NOL4, TOX2, NALF1, SYT4, BIRC5, TSPAN7, SCN3A, MYRIP, ZNF536, ELAVL2, ARK2C, FEV, GGH, FAM107B, EIF1B, SCG2, ICA1, SYNPO2, CCP110, SEPTIN3, AKAP12, FOXO3, DLK1, GLDC, GMNN, GDPD1, CXCR4, MCM2, DBH, MRPL48, PNMA2, MAP1B, TBC1D30, NICOL1, ANK2, EXOC5, BEND4, RTN1, PPP1R9A, LSM3, NUDT11, CETN3, DKK1, BMP7, CEP15, FKBP4, KLC1, HK2, DNAJC9, FIGNL1, TMEM178B, SIX3, SLIT3, ZNF24, EML6, FAXC, MCM6, RIMBP2, NPY, NSG1, CADM1, CYGB, CERK, CHGB, TTC8, MANEAL, FAM171B, GAL, CYFIP2, FAM167A, NARS2, CHML, PTS, PRIM1, NCS1, MMD, KIF2A, GGCT, NCAN, CDKN2C, RUFY3, RUNDC3B, STXBP1, PPM1E, TUBB4B, DIABLO, RAB33A, STRA6, TUBB2A, PPP2R3C, ACVR1B, NELL2, ZNF22, RNF150, TIAM1, OLFM1, CRMP1, PARP6, ZNF512, ZNF195, SERP2, DDC, IGFBPL1, ZNF711, SOX11, NRSN1, NAPB, INSM1, REEP1, MSH6, PBX3, ATP6V1B2, ELAVL4, SCG3, ST3GAL6, CDC42EP3, MAGI3, TSPAN13, CRH, INA, RRM2, ARL6IP1, CENPV, RFC4, FHOD3, MCM7, RGS17, DNAJC6, RBMS3, MYEF2, TCEAL7, TMTC4, AGTPBP1, FABP6, SLC35G2, RET, PEG3, TAGLN3, NELFCD, RAB6B, GATA2, TUBB2B, EEF1A2, NRCAM, PHOX2A, RNFT2, POLB, MAPK8, ALK, PBK, GCH1, MARCHF11, ELAVL3, ACOT7, ABCB1, SYT1, DDX39A, GABRB3, DPYSL5, SBK1, FZD3, HES6, TUBB3, CDCA5, TMEM97, NUSAP1, CCNI, RBP1, SHC3, DACH1, TDG, ADAM22, GRIA2, TBPL1, DNAJB1, HS6ST2, SV2C, MXI1, KNSTRN, FOXM1, ACTL6B, JPT1, PHYHIPL, ABLIM1, RPS6KA2, TENM4, PLPPR5, CHRNA3, ATL1, GDAP1, ASCL1, ISL1, CD200, AUTS2, GPR27, DUSP4, STMN2, TUB, TH, CRACD, RNF157, HEY1, GRB10, CCND1, KLHL23, NAP1L5, MYBL2, PRSS12, PKIA, CAMSAP1, SETD7, ASRGL1, LEPROTL1, ATCAY

Column: 12943_2023_1792_MOESM16_ESM.xlsx-Tabelle1-gene_name; 12943_2023_1792_MOESM16_ESM.xlsx-Tabelle1-ensembl_gene_id
Caption: To identify essential genes in MNA neuroblastoma, pan-cancer loss-of-function CRISPR screens of 6**2**  Additional file 16: Supplementary Table 2. MNA neuroblastoma essential genes and respective dependency score
Genes (176): FKBP10, FDFT1, FOXK2, NARF, CERK, EIPR1, ATAD5, MSI2, SELENOO, HERPUD2, ENTREP3, PRR11, SECISBP2, ZNF695, RANBP9, RPS6KC1, ARRDC1, TOM1L1, EMSY, STX12, AGBL5, IER3IP1, ZNF529, TMEM33, ATG4B, MIDN, PEBP1, RHOC, MKS1, MED13, CRLF3, HDAC2, CD164, MBD3, GNAO1, LIMD2, UQCC4, DCAKD, PIM3, AFMID, PNPO, MFSD11, GATAD2B, BCOR, TK1, MSL3, SUMO1, MVB12B, LRP8, GOLT1B, ABHD13, BAIAP2, AEBP2, PHOX2A, GALK1, RBM4B, ALK, FZR1, KDM5A, CHD3, EXO1, SLC38A10, BCAS3, RDH13, QKI, TMEM101, ZNF580, PANK3, MSH2, ZMIZ1, FURIN, PTGES3L, ATXN2, LDB1, RAB8B, RMI2, METTL25B, PHOX2B, IGHMBP2, EIF1B, IFT172, RUSC1, NT5C, KLHL7, SEPTIN9, SLC38A12, KHK, EZH1, NME1, PLA2G12A, ENGASE, SCAND1, PYCR1, PLPPR5, MCRIP1, TCF4, STAT5B, GDPD1, NME3, GAS6, AGL, CDK3, TMEM205, CCAR2, COX20, RNPEP, AFF4, FBF1, FYTTD1, PALM, CANT1, PRKCE, TLK2, DAZAP2, METTL2B, TYRO3, CTSH, HAND2, PRKCA, PDK1, MAP4K2, SOX11, SLC71A1, CYTH1, JPT2, RAB40B, PCM1, DYNLT1, PPM1E, MKLN1, PPM1D, WSB2, TAOK3, FN3KRP, ISL1, CYB561D1, TMUB2, MZT2A, ZNF383, GPATCH2, MIF4GD, FZD2, P4HB, SECISBP2L, DCXR, PCGF3, ST6GALNAC3, TLN2, TMEM214, MYCN, STX2, ME2, PCMTD2, NCR3LG1, MAFG, VTI1A, IGF2BP1, SATB1, PCTP, HIGD2A, RIT1, PTBP3, GJC1, RBMS1, PATZ1, HNRNPH3, ARV1, TPM1, FBXO21, RHOB, OGG1, LIN28B, SCG2, DCLK1, USP33, ARPC5
